Gene lists read by software from the paper's tables and supplementary files (Rummagene). Names were converted to human gene symbols, whatever the organism studied; row order is not kept.

Genes (1192): ABCA4, ABCB11, ABCC12, ABCC3, ABCC4, ABHD12, ABHD2, ABHD4, ABHD5, ABI3BP, ABL2, ABLIM1, ABTB2, ACKR3, ACP7, ACSM6, ACTBL2, ACTN4, ACVR2A, ADAM10, ADAM12, ADAM9, ADAMTS14, ADAMTS15, ADAMTS18, ADAMTS6, ADAMTSL1, ADAMTSL3, ADAMTSL4, ADGRG6, ADORA2B, ADORA3, ADRB2, ADTRP, AFAP1, AFF3, AFG2A, AGAP1, AGK, AGPS, AHNAK, AHR, AKAP12, AKAP13, AKAP6, AKIP1, AKR1E2, AKT3, ALDH1A1, ALDH8A1, ALOX5AP, ALPK2, AMIGO2, AMOT, AMOTL2, ANGPT2, ANK1, ANK3, ANKRD1, ANKRD10, ANKRD13A, ANKRD28, ANKRD33B, ANKRD55, ANO4, ANXA2, ANXA3, ANXA5, AOPEP, APBB2, APH1B, ARB2A, AREG, ARHGAP17, ARHGAP29, ARHGAP31, ARHGEF26, ARHGEF28, ARID1A, ARID3B, ARID5B, ARK2C, ARK2N, ARL4C, ART4, ASAP1, ASAP2, ASB5, ASPHD2, ATF1, ATF3, ATOX1, ATP10D, ATP23, ATP2B4, ATP6V0A1, ATP8B1, ATXN1, ATXN10, ATXN7L1, AVL9, AVPR1A, AZIN1, AZIN2, B3GLCT, B4GALT1, BABAM2, BACH1, BANP, BBS10, BBS12, BCAR3, BCAS1, BCKDHB, BCL10, BCL2L1, BDH1, BEAN1, BET1, BHLHE41, BIRC2, BIRC3, BLK, BMAL1, BMAL2, BMP4, BMP7, BMPR1B, BNIP3L, BST1, BTBD9, BTF3, C12orf75, C12orf76, C19orf33, C1D, C1QTNF7, C2CD3, C4orf51, C8orf58, CA10, CABCOCO1, CADM1, CALM2, CALML3, CAMK2D, CAMK2G, CAP2, CAPN13, CAPZA2, CASS4, CAV1, CAV2, CAVIN1, CAVIN2, CBLL2, CBR4, CBX7, CC2D2A, CCBE1, CCDC71L, CCDC80, CCDC81, CCDC85C, CCL11, CCL2, CCN1, CCN2, CCN5, CCN6, CCND1, CD28, CD34, CD36, CD44, CD9, CDA, CDC42EP3, CDCA7, CDCP1, CDH1, CDH13, CDH2, CDH4, CDH5, CDH7, CDHR3, CDIN1, CDK1, CDK15, CDK6, CDKN3, CDR2, CDV3, CEMIP2, CENPN, CEP112, CEP63, CFAP20DC, CFAP95, CGN, CHD6, CHN1, CHRNA1, CIMIP1, CITED2, CLASP1, CLDN1, CLDN16, CLDN23, CLEC3B, CLIP2, CLIP4, CLMN, CLPTM1L, CLSTN1, CMIP, CNTN1, COG7, COL27A1, COL4A1, COL4A2, COL6A3, COLGALT2, COPS8, CORO1C, CORO7-PAM16, COX7A1, CPA1, CPA4, CPA5, CPED1, CPM, CPO, CRADD, CREB1, CREBBP, CRH, CRHBP, CRIM1, CRISPLD2, CRPPA, CRYAA, CSNK1A1, CSNK1G3, CTAG1B, CTAGE1, CTIF, CTLA4, CTNNA3, CTNNAL1, CTNNBIP1, CTPS1, CTSL, CTTNBP2NL, CUBN, CUEDC1, CUL4B, CUX1, CXCL6, CXCL8, CYP24A1, CYTH3, DAAM1, DACH1, DACT1, DAGLB, DAP, DCAF5, DCBLD2, DCDC2, DCLK1, DCLK3, DCP2, DCTD, DDAH1, DDHD1, DDX47, DDX52, DEFB115, DENND2B, DENND3, DERA, DGKD, DIAPH3, DIO2, DIRAS3, DKK1, DKK3, DLG1, DLX2, DNAH5, DNAJB6, DNAJC1, DNAJC6, DNM3, DOCK10, DOCK2, DOCK5, DPF3, DPH6, DPYSL2, DRD2, DST, DTNA, DTWD1, DUSP1, DUSP14, DUSP5, DYNC1H1, EBNA1BP2, ECE1, EDN1, EDN2, EED, EFHC1, EFNA5, EGFR, EGLN3, EHD4, EIF2AK1, ELF3, ELFN2, EMP1, EN1, ENAH, ENTPD4, EPAS1, EPDR1, EPG5, EPHA2, EPHA3, EPN2, EPS15L1, ERBIN, ERGIC1, ERRFI1, ERVFRD-1, ESD, ETAA1, ETS1, EVA1A, EXT1, F2RL1, F3, FAHD2A, FAM110A, FAM114A2, FAM133B, FAM13C, FAM180A, FAM50B, FAM8A1, FANK1, FASLG, FAT1, FAT3, FAT4, FBLN1, FBXO28, FBXO32, FCHO2, FEM1C, FEZ2, FGF1, FGF13, FGF2, FGFR3, FGGY, FHAD1, FHIP2A, FHL2, FIGN, FILIP1L, FKBP1A, FLG, FLNB, FMN1, FOLR3, FOXC1, FOXE1, FOXI1, FOXL1, FOXN3, FOXO3, FRMD3, FRMD4A, FRMD5, FRMD6, FRMPD4, FRYL, FSCN1, FST, FSTL5, FTO, FTSJ1, FZD2, GAB2, GAD1, GADD45A, GADD45B, GADL1, GALNT15, GALNT17, GALNT2, GALNT5, GALNT7, GAP43, GARRE1, GASK1B, GATA3, GBA3, GDF6, GDNF, GGH, GIT2, GJA1, GLIPR2, GLIS3, GLS, GNA12, GNAL, GNG12, GOLGA4, GPD2, GPN1, GPR37L1, GPR87, GRAMD2B, GRB14, GREM1, GRIA1, GRIP2, GRK3, GSDMC, GSG1, GTF2IRD1, HAS2, HCN2, HDAC2, HDAC9, HDGFL1, HECTD1, HECW2, HEG1, HERC3, HEXB, HHAT, HIPK2, HIVEP2, HIVEP3, HLA-DRB5, HMCN1, HMGA2, HMHB1, HOXB1, HPS4, HS3ST3A1, HSF2BP, HSPG2, HTR1D, HTR2A, HYI, IFFO2, IFIT2, IFIT3, IGF2BP2, IGFBP1, IGFBP3, IGFL3, IGFL4, IGSF23, IKZF2, IL18, IL7R, INPP4B, INSIG2, INSYN2B, INTS14, IQCJ-SCHIP1, IQGAP1, IQGAP2, IRF1, IRF2BP2, IRS2, IRS4, IRX3, ITGAV, ITGB1, ITGB2, ITGB5, ITGB6, ITGB8, ITGBL1, ITPR2, ITSN1, JADE1, JAG1, JARID2, JCAD, JMJD4, JPH2, KANK1, KANK4, KCMF1, KCNA4, KCNE4, KCNH1, KCNH7, KCNIP1, KCNJ12, KCNJ16, KCNJ2, KCNJ6, KCNMA1, KCNQ5, KCNS1, KCNU1, KCTD4, KIAA1549L, KIAA1755, KIAA1958, KIF13A, KIF13B, KIF25, KIF6, KLF5, KLF6, KLF7, KLHL38, KLHL5, KRABD4, KRT18, KRT23, KRT7, KRT8, KRT80, KRT81, KRT86, KSR1, L3HYPDH, LACTB, LAMA4, LAMB1, LAPTM4A, LATS2, LAYN, LBH, LEPR, LEPROT, LETM2, LGALSL, LHCGR, LHFPL1, LHFPL6, LHX2, LIF, LIMA1, LIMD1, LIMS1, LIPA, LIPC, LIPH, LLPH, LMNTD1, LOC124900467, LOC728392, LOX, LPCAT2, LPP, LRATD2, LRMDA, LRRC4C, LRRC69, LRRC75A, LRRC8D, LRRFIP2, LRSAM1, LRTM1, LSM6, LTBP2, LYPLAL1, LYRM1, LYST, LYZL1, MACC1, MACF1, MAEA, MAGEB17, MAGEB2, MALT1, MAMDC2, MAP2, MAP2K6, MAP3K14, MAP4K4, MAPK8, MAPRE2, MARCHF10, MARCHF4, MARCKS, MAST2, MB, MB21D2, MBL2, MBNL2, MCC, MCFD2, ME3, MEAK7, MED15, MED30, MEF2C, METTL15, MICAL2, MICAL3, MICALL1, MID1, MIMS1, MKKS, MKLN1, MLLT3, MMADHC, MMP10, MMP20, MMP7, MN1, MOCS3, MOGAT1, MOK, MPRIP, MRPL33, MRPS23, MRPS25, MRTFA, MSRB3, MTCL1, MTHFD1L, MTHFD2L, MTMR3, MTX3, MYEOV, MYF6, MYH9, MYL12A, MYL2, MYO16, MYO1E, MYOF, MYOM3, MYPN, NAA20, NABP1, NAV2, NAV3, NCAM1, NDFIP1, NDST1, NDUFA12, NDUFV2, NEDD4L, NEDD9, NENF, NEURL1, NF1, NF2, NFATC2, NFIB, NGF, NIBAN2, NKIRAS1, NKX2-6, NKX6-3, NMBR, NMNAT2, NMRAL1, NNMT, NOG, NOL10, NOTCH2, NOTCH2NLA, NPAS3, NR3C1, NR3C2, NRDC, NRG3, NRIP1, NRP1, NRXN3, NSFL1C, NSMAF, NT5E, NTM, NTN4, NTRK2, NUAK1, NUBPL, NUDT12, NXN, NXNL2, OR2S2, ORMDL3, OSBP2, OSBPL9, OSER1, OSTF1, OTUD3, P2RX7, P3H2, PADI1, PADI2, PAG1, PALLD, PALMD, PAPPA, PARD3, PARD3B, PARD6B, PAX8, PBRM1, PCBP3, PCDH18, PCSK5, PDCD1LG2, PDE4DIP, PDE9A, PDGFB, PDGFC, PDGFRB, PDLIM1, PDLIM2, PDP1, PDZK1, PEX14, PFDN1, PFKP, PGRMC2, PHACTR1, PHF20, PHLDB2, PHLPP1, PICALM, PIEZO2, PIGC, PIK3CG, PIM1, PINK1, PIP4K2A, PITRM1, PLAU, PLD5, PLEKHA2, PLEKHG1, PLEKHG5, PLEKHG6, PLEKHG7, PLET1, PLK2, PLOD2, PLXNA2, PLXNC1, PMAIP1, PMFBP1, PML, PMS1, PNMA2, PON1, POSTN, POU3F2, POU4F3, POU5F1B, PPARGC1A, PPFIBP1, PPL, PPP1R12A, PPP1R3B, PPP1R3C, PPP4R1, PRAG1, PRDM1, PREP, PREX1, PRICKLE1, PRICKLE2, PRIM2, PRKAG2, PRKCE, PRKCH, PRMT8, PRR16, PRR5L, PRSS23, PRSS38, PRUNE2, PSAP, PSAT1, PSD3, PSG2, PSG3, PSG5, PSG9, PSMB2, PTBP2, PTCD2, PTDSS1, PTHLH, PTK2, PTPN1, PTPN14, PTPRC, PTRH2, PTTG1IP, PTX3, PXDC1, QPCT, QTMAN, RAB11FIP1, RAB30, RAD18, RAD23B, RAD51B, RANBP3L, RANGAP1, RAP1A, RAPGEF1, RAPGEF4, RARA, RARB, RASAL2, RASSF10, RASSF6, RBBP8, RBFOX2, RBMS3, RERE, RFK, RFPL4B, RGMB, RGS12, RGS4, RHOBTB1, RHOBTB3, RHOJ, RIC1, RIMKLB, RIMS1, RIN2, RIPOR2, RIPOR3, RMDN2, RND3, RNF11, RNF145, RNF181, RNF185, RNF216, ROPN1L, RP9, RPEL1, RPL22L1, RPL26, RPRD1B, RPS14, RPS6KA3, RRAS, RRAS2, RTKN2, RUNX1, RUNX1T1, RUNX2, RUSC2, RYBP, RYR3, S100A10, S100G, SAE1, SAMD4A, SAMD9, SATB2, SBF2, SCAF11, SCD5, SCGB1A1, SCHIP1, SCIN, SCNN1B, SDC2, SDC4, SEC14L1, SEC22B, SEMA3A, SEMA3B, SEMA3C, SEMA3D, SEMA7A, SEPTIN11, SERP2, SERPINE1, SERTAD2, SERTAD4, SFRP1, SFRP4, SGK1, SGMS2, SGO1, SH2D4A, SH3BP4, SH3BP5L, SH3RF1, SH3RF2, SH3TC2, SHB, SHISA9, SHISAL1, SHROOM3, SIAH3, SIPA1L2, SKAP1, SKP2, SLAIN2, SLC16A12, SLC1A3, SLC1A4, SLC20A2, SLC22A23, SLC25A18, SLC25A37, SLC25A51, SLC26A7, SLC2A12, SLC2A14, SLC35F6, SLC38A2, SLC38A4, SLC44A1, SLC44A3, SLC45A1, SLC6A20, SLC7A14, SLC7A5, SLC8A1, SLFN12, SLIT3, SLITRK6, SLX9, SMAD3, SMAD6, SMAD7, SMNDC1, SMOC2, SMS, SMURF2, SMYD2, SNTB1, SNTG1, SNTN, SNU13, SNX18, SNX19, SOCS3, SORBS2, SORBS3, SOX9, SP3, SPAAR, SPATA31D1, SPATA46, SPATA9, SPDL1, SPEN, SPINT2, SPMIP2, SPMIP3, SPP2, SPRY2, SPRY3, SPRY4, SPTAN1, SPTBN5, SRBD1, SRFBP1, SRGAP2, SRGAP2C, SSH1, SSR3, SSUH2, ST3GAL1, ST3GAL4, ST3GAL5, ST8SIA6, STAB2, STAC, STARD13, STAT4, STAT5A, STC1, STK10, STK17A, STK31, STK32A, STK32B, STK4, STMP1, STOML1, STON2, STPG4, STS, STXBP6, SUCLG2, SUGCT, SULF1, SULF2, SULT1C4, SUPT7L, SUSD2, SVIL, SYNC, SYNDIG1, SYNPO, SYNPO2, SYT1, TANC1, TANGO6, TARBP1, TBC1D14, TBC1D22A, TBC1D23, TBX18, TCEA1, TCF4, TCF7L2, TCIM, TECPR1, TENM2, TENM3, TENM4, TENT5A, TES, TEX2, TFAP2C, TGFBR2, TGM2, TGM5, THADA, THAP2, THBS1, THRB, THSD4, TIAM2, TIGD6, TIMCC, TK2, TLE1, TLE4, TLN2, TLR4, TM4SF1, TM4SF4, TMC1, TMCC1, TMCO4, TMEFF2, TMEM158, TMEM170B, TMEM174, TMEM178A, TMEM212, TMEM217, TMEM270, TMEM45B, TMEM52B, TMEM87B, TMOD3, TMPRSS5, TMTC3, TMX3, TNC, TNFAIP3, TNFSF18, TNFSF4, TNFSF8, TNP1, TNRC6A, TNS3, TNS4, TOM1L2, TP63, TPCN2, TPM1, TPTE, TRAK1, TRAM2, TRDMT1, TRIB2, TRIM25, TRIM33, TRIM37, TRIM43, TRIM45, TRIM55, TRIM56, TRIO, TRNP1, TSC22D2, TSEN15, TSPAN2, TSPAN8, TSPAN9, TTC32, TTC7A, TUFT1, TXK, TXN2, TXNRD1, TXNRD2, UACA, UAP1, UBAP2, UBASH3B, UBE2E1, UBE3D, UBL3, UBR4, UMODL1, UNC5CL, UPP1, UQCC1, UQCRHL, USP10, USP12, USP25, USP39, USP40, USP48, UTRN, VANGL1, VAV3, VCL, VGLL3, VGLL4, VIM, VIT, VMP1, VOPP1, VPS28, VPS53, VSTM2L, VWF, VXN, WDFY2, WDR75, WFDC3, WFS1, WIPF2, WNT2B, WWC1, WWC2, WWTR1, XIRP2, XPA, XPO6, ZBED11, ZBED2, ZBTB18, ZBTB20, ZBTB38, ZBTB5, ZFAND5, ZFP36L1, ZFP36L2, ZFP64, ZG16B, ZNF365, ZNF366, ZNF431, ZNF438, ZNF462, ZNF469, ZNF474, ZNF475, ZNF488, ZNF507, ZNF516, ZNF582, ZNF608, ZNF658, ZNF703, ZNF716, ZNF717, ZNF92, ZP3, ZSWIM6
Column: supp_gad.338681.120_Supplemental_Table_S3.xlsx-S3N_Peaks_YAP1FAM118B_TEAD4-Unnamed_14
Caption: Supplemental Material

Paper: PMC7397849 (part 10 of 10)
